Gene lists read by software from the paper's tables and supplementary files (Rummagene). Names were converted to human gene symbols, whatever the organism studied; row order is not kept.

Genes (7): GABPA, HDGF, CTCF, YY1, GATAD2B, RAD21, SMC3
Column: fgene-10-00936.nxml--Structuring_factors
Caption: integrated factor. All of the raw data of the structuring factors are shown in **Table 1**  The structuring factor data analyzed in this studyCTCFRAD21SMC3RNA POLIIYY1HDGFGATAD2BGABPAG-quadruplex sequenceReMap TFs

Paper: PMC6807612
